Paper: PMC12730736
Gene lists read by software from the paper's tables and supplementary files (Rummagene). Names were converted to human gene symbols, whatever the organism studied; row order is not kept.

Column: biomolecules-15-01742.nxml-Table_2-Gene_Symbol
Genes (47): CUX1, PAX7, TANGO2, GRM6, DDX20, ZNF256, MUC19, LIN7B, SCGN, GCA, TIE1, KCNJ12, PABPC1, ANKRD13B, ACACB, GJC2, PSTPIP2, GAL3ST4, PIEZO1, NLRP14, SORT1, SLC2A8, CLN5, RANBP3, KRT82, GXYLT1, SPNS1, GOLIM4, ZNF208, PCDHGA6, ZNF468, PIK3C2G, LIFR, PSD2, SPTA1, ZNF268, KRT27, NOC2L, SCYL3, MKNK2, TRPM8, POLR2E, DDX56, GALNT9, OBSL1, TMEM64, PLIN2

Column: biomolecules-15-01742.nxml-Table_3-Gene_Symbol
Genes (7): UBC, RAC1, RPS27A, JUN, SP1, EP300, SRC

Column: biomolecules-15-01742.nxml-Table_4-Gene_Symbol
Genes (49): LDHA, FOXF1, LAMB1, MDM2, TNC, FBLN1, CDKN1B, DNM1, BMP4, CYBA, LTBP4, PSMC3IP, MSX2, APOA2, PRKACA, ALDH1A2, PIK3R1, PKD2, EP300, SPINT2, PTPN22, ACAN, HGF, DOCK3, GRIA4, MECOM, GLI1, MYO6, EVC, LYN, NGF, DOCK2, ROR2, JPH2, BDNF, APOB, TIAM1, LIPC, TCF12, NTN1, ARPC5, GRIN2D, VLDLR, PDGFRB, ASCC3, RET, KCNH2, CHD3, PLOD2
